Source: Rummagene, which extracts columns of genes from supplementary tables. Genes are given as human symbols even where the study used another organism, and not in the table's order.

Genes (1022): RFTN1, TNFSF13B, TOX, RPS26, HSPA8, GNAI2, IDH3G, STK17B, SELPLG, CLEC7A, RPL14, TNFRSF13C, PTMA, ST8SIA4, PSMB3, AHNAK, ADCY7, PSMB2, RPL4, FKBP15, APBA1, RAB32, RPL3, SLCO3A1, PSMA3, TNFAIP2, SNRPG, POMP, ANKRD44, KLF6, CLCN4, LST1, PPTC7, HMGA1, BLOC1S6, RPL22, SMDT1, ITSN2, MAT2A, SCIMP, GCNT1, TMEM156, DDI2, APRT, DBI, M6PR, MPLKIP, PTBP3, HACD4, ACADVL, RPLP1, CD74, OSTF1, COX7B, PTPRE, RPS3, PDCD5, MAP3K1, POLR2L, MT-ND6, SSB, CYTIP, EVI2B, HCLS1, THEMIS2, CLDND1, SGK1, HADHA, DPP4, CSTB, CYP2S1, ARL4C, TOMM7, P2RY6, THOC7, TMEM243, SPINT2, TALDO1, SUSD6, RASAL2, XPO1, RPL34, TSLIG3B, HSPE1, AGPAT3, SLC41A2, UQCRFS1, HNRNPAB, MRPS6, SEMA4A, CARD11, CSGALNACT2, S100A4, GPR183, PPA1, MAP3K13, SAMHD1, CLNK, SLC12A7, FBXO27, RPL24, RPL7, BUD23, ENO4, ATP6V1A, LGALS1, RAP1A, RPL23A, CSF2RA, TMEM131L, LRRK1, TET2, EIF3L, HLA-DRA, SFMBT2, FOXN2, RPL30, AHCYL2, AFTPH, PA2G4, CIITA, RBM47, ABRACL, PSMA7, PABPC1, ACTR3, HPS5, HNRNPC, IFI16, B2M, RPS25, INPP5D, SNRPD1, IREB2, POLR1D, RPL18, PFDN2, PIK3CD, H2AC20, HAVCR2, ATP5MC1, RPS3A, TMSB10, BRD2, MICOS10, NDUFS8, GPR65, SNRPD3, ENTPD1, DESI1, UBC, HNRNPA2B1, CLIC1, PPM1M, NR1H2, PAK1, CBFA2T3, PSTPIP2, GLIPR1, PSME1, SYNGR2, MYBL1, MOB1A, DSE, SUCNR1, TBCA, LSM7, LPP, RAN, CBX6, GM2A, PRMT2, RPL10, TLR10, CIAO2A, VAMP8, SLC25A5, DPYSL2, WDFY2, GPRIN3, NCALD, MT-CO3, MVB12B, IL6R, CLEC10A, STIM2, SPN, MT-ATP6, CLEC4A, SERPINB9, PRELID1, PRDX1, RPL13, CXCR3, RPS11, LYRM4, JPT1, SUSD3, BICD2, EIF5A, HLA-DRB5, H3-3A, P2RY10, RPS27, RPS15, DOCK2, PFN1, SCAF11, RPS21, TXNRD1, CADM1, SRSF3, NCOA7, CKB, DEK, PYCARD, PSMA4, PARP1, MRPS15, WAPL, ATP8B4, CDC42SE2, PIK3CG, PGAM1, NUCLEOLIN, ENO1, NUCKS1, MRPL21, SEPHS2, GLG1, ATP2B1, LCP1, SUMO3, ADISSP, ARID1A, PACSIN2, COTL1, MX1, DENND1B, DCLRE1C, NIBAN1, SNX9, JAK2, MYO1F, DUSP2, BCL6, YY1, RPS29, PSMB9, RPL8, NUP210, SNRPF, BATF3, REX1BD, RABGAP1L, TPM3, HMOX1, DOCK10, IFT25, NSMAF, GNB2, HEBP2, PSMA5, REPIN1, BLOC1S1, DAPP1, GSN, FILIP1L, ASAP1, DNAJC8, SERBP1, RPL35, MALT1, PARVG, HIGD2A, SNRPD2, HMGN3, SRSF9, COX5B, HSPH1, HOMER2, PCBP1, FTH1, H1-5, RPLP2, H3-3B, SNRNP25, ABCE1, ENSA, RCBTB2, ATP5F1D, KIAA0930, NUP42, GLUD1, RPL41, ERP29, UPF2, ARPC1B, RPL18A, ZFP36L1, RPL37, IQGAP1, CYCS, ATOX1, LSM2, STX7, ARPC3, UBA52, JUND, ZNF124, GALK1, RAB8A, TRIM22, AP1B1, INPP5F, KLHL5, ATP5MJ, RPS28, ARHGAP30, NDUFB1, EIF3K, ITGB7, ATP1A1, CPNE3, HLA-DQA1, TBC1D9, SNRPE, KCND3, NAGA, UTP6, NDUFA1, PRR14L, HNRNPD, ATP5F1A, MTHFD1L, TPMT, ADAM28, COMTD1, PEBP1, PMAIP1, PLEK, RAB29, SMCO4, S100B, RPL35A, PTMS, MLEC, MYL6, SLC25A33, MAPKAPK3, PCLAF, MACROH2A1, CPPED1, ACTG1, TRIM36, PTGES2, TCTN3, SFT2D2, RPS6KA3, STX12, LSM6, RPS4X, H4C3, RPS9, RANBP1, EHD4, ZNF652, PKM, CTSS, CRYBG3, COX5A, FLT3, ZYX, S100A10, NDUFV1, H1-3, DDX27, MBNL1, ID2, SEPTIN6, PHB2, HDAC9, ATP5F1B, MYADM, NCOR2, VAC14, WAS, PAK2, STK32C, TPP1, COX4I1, RMND5A, DOCK8, MRPL20, MDH2, RPS15A, AKIRIN1, MCL1, SSRP1, PARK7, ST18, GTF3A, B3GNT7, LMNA, REEP5, IRAG2, SLAMF7, KCNK13, ARHGDIB, ITGB2, MARCHF1, PSMB8, MCUR1, RPL7A, NHP2, GPR171, AFF3, COX14, UQCRQ, CNN2, CEP128, ZNF385A, RAB31, SPI1, SET, RPL39, MIIP, GNG5, CD86, PPM1G, SLAMF8, SNX3, ZEB1, ARMH3, SNX22, ATG3, RPS6, FAM117B, GCLC, SLC25A6, THEM4, UBL5, SMARCA5, ROMO1, ENPP3, LGALS9, HLA-DQA2, GAS7, ATP5PF, SINHCAF, PTPRC, PFDN5, CASP9, JAML, NCKAP1L, PTTG1, CLEC9A, RPS20, H1-4, RWDD1, MARCHF8, NDUFB3, VPS35, NAP1L1, MZT2B, ARHGAP20, WDR1, RPL13A, CYBA, CCR6, GDI2, SERTAD2, LY86, MTDH, CNOT8, BAZ1A, STARD7, ATAD2B, ARPC5, CCDC126, MRPL3, C1QBP, MAP3K5, DCXR, WDFY4, RPL6, FCGRT, COX6B1, IRF5, CAPZA1, EEIG2, RPS5, MAP3K4, PRKDC, EDEM1, ZNF516, KDM2B, RPL36, PPP1R14A, PTPN2, CCDC88A, FDFT1, SNX10, FARP2, CD36, HLA-DPB1, CORO1B, PPIA, ATP5IF1, FNBP1, OXCT1, MT-ATP8, ABI3, GNGT2, KIF16B, IRF8, FMNL2, MYCL, NDUFB4, IARS2, DHTKD1, RPS24, TMX1, SLFN12L, RPS16, BLVRB, CNFN, OAZ1, MRPL11, CALM1, HLA-A, ATPAF2, SPG21, RUNX1, SULF2, CSK, RRP7A, RPS12, SLC9A7, PGLS, RPL38, TUBA1C, FAM135A, SP110, FOS, KIAA0040, MT-CO1, CDV3, CCSER2, ARRB1, FAU, IMPA2, COX6A1, EEF1B2, COMMD6, RPL28, MGST2, TOMM34, NPM1, TYMP, RBX1, RHOG, APOO, COX17, CCDC86, NDUFB2, CERT1, GTF2E2, RSL1D1, ZNF217, RPS23, TCOF1, AP2S1, MOB3A, HLA-DMB, MT-ND3, EIF2AK4, RNASET2, UCP2, ANP32E, YBX1, LONRF1, MRPL23, FLII, MCUB, SRGAP2, ARPC4, DOCK5, MZT2A, FKBP1B, ADA2, TIMM8B, FNIP2, HLA-C, CISD1, AKR7A2, ABHD6, HLA-DRB1, MT-ND5, MRPL18, SAMD12, FGL2, COXFA4, CFLAR, UQCR10, CPT1A, ATP5PB, PLBD2, PLEKHA2, RGCC, SNX30, SLC23A2, OFD1, VMA21, PSMB1, PICALM, DNAJC15, CFL1, RPL29, RPS19, PREX1, HOOK3, MICOS13, DNTTIP1, LAMTOR1, PPT1, LAMTOR2, RGS10, GCSAM, ATP5F1E, OTULIN, CNR2, TLN1, DYNC1LI1, CYRIB, CORO1A, PLEKHM3, ZC3H12C, MPEG1, CMIP, INSIG1, CD80, PPP1R14B, RPS18, RPL31, AFF1, DST, USP1, AIF1, IDH3A, BRI3BP, KDM2A, EVI2A, RPS8, GRB2, SNX8, NOPCHAP1, RNASE6, LSM4, RPL32, P2RY14, VARS1, H2AZ1, OSBPL11, NMI, FLOT2, MICAL1, ETV6, DUSP4, COX6C, ARHGAP22, PLBD1, GNAS, UBQLN1, MAP3K14, OGFRL1, CLIC2, GRN, PRDX2, NUDT1, RAC1, RPL36A, SERF2, RPL26, LRRK2, SAP18, CCDC12, CNDP2, PIK3R5, PTEN, ARHGAP31, ATP1B3, LGMN, HCK, TASL, CKLF, RUFY3, TMEM14C, PHF19, CNTRL, HSPD1, RPL27, DENND4A, NDUFS5, CDK2AP2, USP10, EFHD2, HLA-DMA, EZR, UQCR11, CALM2, GLRX, SMIM14, RBPJ, PTPRJ, TAGLN2, TLR1, ENY2, BRK1, HLA-DPA1, UQCRB, CD48, PCGF5, CD1C, TRABD, ENPP1, ACTB, SRSF5, TIFAB, SNRPB, CRIP1, ROBO1, ACTR2, GNB4, GPSM3, CAP1, TBC1D22A, PITPNC1, RPL10A, NACA, PTPN6, CPVL, OTULINL, UQCRH, HLA-DQB1, YWHAB, GABARAPL2, MYL12A, TTC39C, LYN, CST3, PTPN22, SH3BGRL3, H1-2, C1orf35, FOXP2, TLR6, USP53, ELOVL5, C19orf53, ADAM19, GRAMD2B, HSP90AA1, ETFA, RAPGEF1, EIF4B, GNPTAB, FFAR4, RB1, SYK, ZNF710, ZNF706, MRPS34, VDAC1, LYZ, AKAP11, COX8A, ATP5MG, MT-ND4, PGP, SIPA1L3, CCSER1, CRIP3, HINT1, ELMO1, MCM5, IDH2, MIF, TRIO, DNASE1L3, WDR44, RPL23, HCCS, ZNF366, HTT, RPS13, CAMK2D, TAB2, RPL5, RPL15, P3H2, RPLP0, ST8SIA6, TMEM97, RAB7B, CFAP97, NDUFS6, MT-CYB, MBD2, SNX2, RPS17, MRE11, POFUT3, LPAR6, VPS29, MS4A6A, MTMR14, PPP1CB, CD4, MT-ND2, CTSZ, EVL, ATP5MC3, SH3BP1, CMTM6, RBIS, EIF4G1, RACK1, NDUFAB1, DTNA, APOL1, HMOX2, RPL19, TAPBP, NDUFA6, CD53, EIF2S2, SAT1, MT-ND4L, INPP4A, ITGA4, RPL37A, CEP164, TRIM38, ANP32A, RPL21, RPS2, IDO1, TGFBI, MBP, SUB1, ATP5MK, PSMC5, ATM, SLC27A4, MIDEAS, BASP1, HPS1, CD83, GSTP1, SOD1, VOPP1, LTB, IDO2, RPL12, IQCE, ASGR2, EGLN3, XCR1, SRP14, ABR, SH2B3, NOL7, C1orf54, RPL11, ARF6, HSH2D, CCDC6, NAAA, LYAR, PLEKHO1, EIF3G, ATP5ME, NCKAP5, AKNA, PDE4A, VIM, CHPT1, NMT1, PFDN4, COX7C, CACYBP, ABRAXAS2, SEM1, NDUFA2, LAP3, RAB11FIP1, MRPL41, EPSTI1, FGD2, UST, PCBP2, IFNGR1, FAM120A, RAB30, TMA7, BTG2, GPCPD1, TNF, GRK3, DENR, UBE2D2, RPL27A, PHF6, RPS7, EIF6, CBL, LIMD2, MAP3K20, EEF1A1, MT-CO2, HLA-B, ACER3, SLC38A1, MCOLN2, TRMT112, HSP90AB1, TAP2, TUBA1B, SHTN1, MT-ND1, COPS9, PHACTR1, TMEM14B, HMGN1, PSMB6, VPS13C, CAPNS1, CPOX, RAB11A, SKAP2, SLC25A3, KCNK6, TRIT1, RNH1, CAPZB, KAT2B, RPL36AL, NEDD9, UBE2K, PNMA1, RUBCNL, RPSA, UBE2L3, SDHA, RPS14, CD52, TRAK1, PON2, RPS27A, CELF2, GPR160, TFAM, TXN, RHOF, BTLA, LSP1, ATR, APBB1IP, KIAA1958, SS18L2, ARPC2, TTF2, DAXX, RAB7A, UVRAG, ANXA5, AOAH, LSM5, ALYREF, GPX1, SRSF7, RUNX3, UCHL3, HMGB1, RPS10, TAP1, RNF144B, TRIM26, NDRG2, CTNNBL1, SRP19, TMEM160, ARHGAP25, HNRNPK, LMNB1, BTF3, CCT6A, ATP5MF, SLC5A3, MYL12B, CYB5R3, RAD23A, NCOA3, CCT8, HNRNPA3, CCT4, PKIB, CCDC146, TMSB4X, ARL6IP5, AP3D1, UBE2E2, GNG7, PSME2, BID, DCTPP1, RPL9, TPD52, CLPX, PTP4A2, TSPAN33
Column: 41592_2024_2172_MOESM3_ESM.xlsx-DC-genes

Genes (1014): ZNF367, NTN1, NCAPH, MAP3K8, HDGF, DERL3, MRPL37, VAMP8, GNA15, CLINT1, RHOG, CEP128, ECHDC2, PA2G4, NCLN, TSPOAP1, FANCD2, ARHGEF18, MTARC1, SPN, NAA38, TAOK3, HCST, PTBP1, LRR1, VPS13A, PRR13, LMNB1, PKMYT1, TIMM10, PDIA3, SMCHD1, TAGAP, FGD4, PM20D2, CEP152, HINT1, CDK2AP2, PCLAF, UBA52, RAB27A, HNRNPLL, SMC2, SLC25A40, MAPKAPK3, FANCI, ATP5F1E, MCM10, SLC75A1, ATP2C1, CNOT6, ZFP36L2, NUDT1, NAA15, RUNX1, LYPLA1, LPCAT2, SIK3, C1QBP, DOCK2, PTPN7, CIT, PLD1, PXK, HSPD1, RPS26, COX4I1, ORAI2, IER2, ASF1B, DENND4A, LDHB, FASN, NR6A1, HYAL3, ARK2N, GSE1, UGP2, GCHFR, TFRC, CCDC57, KIF20B, GGH, NASP, TOP1MT, DDX39A, GATA1, ZNRF2, CLEC11A, HNRNPF, NUP153, ITGB2, MMS22L, AK2, CYBA, WDR43, LST1, SHCBP1, ENTPD7, ICAM3, EIF4B, UHRF1, RCC1, H2AZ2, SERF2, ABRACL, ALS2, GPX3, RPLP0, SNRPB, IMMT, SLCO4C1, CHST11, NDC1, ZBTB16, PABPC1, SLC8B1, FAM107B, UQCR11, RPS24, KIF4A, DENND1A, H4C3, SRSF3, RETN, OSBPL1A, NIBAN1, CENPK, LRIG1, PTP4A2, AIF1, ZCCHC17, SEMA4D, MPHOSPH9, FBXO5, TFDP2, LYL1, RPL23, RPL13A, LYRM1, PRKCB, GRPEL1, ANKRD44, ZDHHC2, KIF14, TEX14, RGL4, ANP32B, ELF1, SUCNR1, PRR11, ATP2A2, CHST12, SNTB1, TUBA1B, TEC, RPS29, RPL3, GINS2, PTPRC, RPGR, NCAPD2, TSPO, FYB1, MCM3, EPX, NCOA4, ZNRF1, SUSD3, RPLP2, SNRPG, ROGDI, EBP, ZDHHC12, RAB44, GAPT, CYFIP2, TTF2, NUP98, METTL26, RPE, STX11, DTL, TMED8, ETV6, ADGRG5, PRPF40A, POLD2, LARP1B, TRIM28, INPP5A, DNA2, BRCA1, MT-CO1, JPH1, CHP1, LIN28B, LRPAP1, STT3B, DOCK8, SRGN, EIF3B, HRH2, RPS3A, RC3H1, KSR1, TALDO1, ZWINT, TM7SF3, RNASE3, CHAF1A, KIAA1958, TET2, RCOR1, UHRF2, CDKN3, PRG3, PI4K2B, RPL36, CDCA7, DIAPH3, KIF11, RPL12, GRK2, RPS8, CYRIB, HSPA8, SRP72, CEP350, NCF4, TRAF3, TPI1, NDUFB9, ZBTB44, KLHL8, DENND10, MAPK1, ACTB, DENND1B, FERMT3, EGR1, MT-CO3, LARP4B, UBE2S, XRCC6, LDLR, RIN3, RPS21, HRH4, CDK1, RPL34, POC1A, CCNA2, RPL35, PHB2, RFLNB, SYK, PIK3CD, HIPK3, ATP5F1B, ITM2A, CEBPE, PSTPIP2, FOSB, RPA3, ATP5MF, CENPE, RPL18, CORO2A, CORO1A, TENT5A, TNRC18, FEN1, ATP5F1A, PHF19, ALAS1, SH3KBP1, PAPSS1, EMB, KBTBD11, MCM2, CANX, ABHD2, DOCK5, TXNRD1, ARSB, MRPL12, P2RY2, RPL41, MPC2, SYNCRIP, RRM1, AURKA, MYC, RBPJ, RPS9, PLAC8, PIP5K1B, ANXA1, TKT, APBB1IP, ORC1, PTTG1, POLR3B, LTC4S, RPS27, SLC25A5, PRTN3, HCLS1, RPS5, KIF18A, MT-CO2, PHKA2, PLS1, LRRFIP1, RPL22, LRP8, NFAM1, RPS23, H2AZ1, CCDC126, LSM7, CITED4, RPS3, RPL37A, GCA, CA8, MYBL2, NGLY1, KLF2, SFXN4, TOPBP1, YIF1B, IRAK3, YBX1, ARHGDIB, S100P, EXO1, PRG2, FAH, MTHFD2, ATP2A3, RUVBL2, AFF2, TRIM16, GNPTAB, TMEM170B, H3C2, PROK2, RHOH, TPX2, RPL7, MT-ND2, TESMIN, MT-ND3, STK17B, ATAD2, NDUFV1, ACSM1, PLCG2, GPI, TPM3, SLC7A1, PIK3AP1, ADIPOR2, ELF2, ARHGEF6, SVIP, RALGAPA2, SAT1, ADAM17, PPA2, NCKAP1L, MPO, PIK3R6, PPA1, H2AC20, ACTN1, MIER1, PNP, ATP5MJ, SPCS3, CGAS, GAL, IDH2, MTDH, IRF2BP2, QSOX1, PAICS, CUTC, AKAP1, RILPL2, DUT, ASPM, UQCRH, KNL1, PIEZO1, PKM, CYCS, TEX2, MBNL1, DMXL2, RPL21, RAC2, PRSS57, MCRIP2, USP15, POLQ, NOP58, CENPW, TYMS, DHCR7, FNDC3B, UXT, STRBP, SYTL1, ACAP1, AFG2A, TK1, PDSS2, RPL37, FANCB, EYA3, GFI1, RPL19, SLC16A3, SNRPF, SERPINB1, VMA21, ARFGEF1, ZNF804A, KDM4C, CDT1, FBP1, RNF168, SPI1, PYGL, SEC61G, BIRC5, RPL4, TXNDC11, ATP13A3, COX17, NSUN5, SWAP70, HSPA9, STIL, CD55, CS, CENPP, RPS2, MYO1G, RNF10, ARL8B, NCAPD3, RPS14, SND1, MT-ATP6, RNASEH2C, ALOX15, RPL28, DUSP2, KIF15, AFF1, DLGAP5, CLEC12A, FMNL1, MRPL23, ACTR3, MT-ND1, TFDP1, GRB2, SMARCA2, C1orf162, NKG7, NOLC1, APRT, LRMDA, BLM, C3AR1, ASRGL1, RPL32, KIF22, RPS16, PRAM1, STARD7, THEMIS2, RASSF2, FBL, TPT1, SNRPA, ATAD5, COX7C, FBXW7, KARS1, CFAP119, ACSL1, THOC7, ATP5MC1, TAGLN2, MKI67, IGLL1, MAPK14, STXBP2, OLIG1, EZH2, DCXR, ATP8B4, ITGA4, PPIA, SSR1, NOCT, LDHA, PRKCA, SLC29A1, ENSA, UQCRQ, AP5B1, RPL35A, PLCXD1, SLC44A1, KIF2C, ANKRD13D, CENPH, UCK2, GPR174, RBL1, ETF1, PLEK, WWP2, CD302, HDAC4, AIG1, BACE2, IPO5, ADK, CIP2A, ATP1A1, PDIA4, SREBF2, CD47, H1-3, NFIC, CAMK1D, SLC28A3, RPL39, CA2, PIK3CB, NDUFB1, ERP29, CENPF, TMPO, HSP90B1, DGAT1, HMGB1, SCD, CNTRL, CNKSR2, CELF2, NT5C2, CREG1, EIF3L, PCNA, HMGA1, SNRPD2, PFN1, ANKRD27, STXBP5, ODC1, RPL6, ATP5ME, EPS15L1, AVP, BANK1, TANGO6, CLC, UCP2, CFD, ZC3HAV1, FDPS, KCNH2, MGST1, SLC25A33, TRAF3IP3, SRSF1, PARPBP, GYG1, SLC71A2, HSD17B12, CSTA, CDCA7L, MRPS27, TUBGCP3, DBF4, RAB11FIP1, TCERG1, CKS2, CALR, SRPK1, DACH1, ARHGAP4, EREG, AZU1, ISOC2, RCC2, SLC7A11, SUCO, RAB37, RPS25, ESYT2, TRERF1, PARP8, ANKRD28, PIGB, EXOC6, MYB, SFT2D1, DHCR24, ARHGAP15, SUSD1, IL5RA, NSD2, MS4A3, COPS3, ACACA, LAPTM5, LYN, RELL1, CEBPD, MBP, HSH2D, HCK, PDZD8, JADE1, AMPD3, SLC39A8, MSN, HNRNPAB, NAA50, FRY, CAPZA1, RNGTT, G6PD, TRANK1, ESYT1, PTH2R, TBC1D5, TMEM258, GRAMD1B, TNFAIP8, SLC22A15, PGAM1, IQCB1, ATP23, RPL22L1, TOP2B, CENPU, PRIM2, RPA2, ACSM3, CAT, EIF3A, SLC10A7, WDHD1, XYLT1, RPL18A, MCM7, IKZF1, CDKAL1, CLSPN, PGM2, RASGRP2, MCM4, BCL2L13, WAS, NFE2, NOP56, SLC25A1, TUBA4A, RNASEH2B, SHMT2, VAV3, PLD4, RPL27, AXIN1, LSM5, ENTPD1, KNTC1, HMGN2, PRDX3, HYOU1, PTK2B, RPL23A, GTF3A, RPS6, RPS27A, MFSD1, OSBPL3, RPL9, SMC4, COX6B1, COTL1, STAU2, SPINT2, ACTN4, ANP32E, MAZ, SUZ12, PCBP1, G3BP1, BPI, NFATC3, PLPPR3, KCNK5, CSF3R, GSTP1, SERPINB2, PTBP3, ENO1, MBOAT1, FARSA, SHOC2, ZNF609, CDC45, CDC42SE2, FAM117A, SLC17A9, CISH, LCP1, EEF1A1, CMTM7, POLA1, ANKRD33B, MRPS15, RPS15, NAMPT, RPS17, TRIM14, MRPS34, TMSB4X, NUP210, UBAP2, EAF2, EEF1B2, RPS19, TNPO3, MT-ATP8, MCM5, QTGAL, LYST, GPD2, P2RY8, ATG7, IL1RAP, NCAPG, BIN3, HNRNPA1, DHFR, GMFG, PPP1R1B, P2RX1, SERP1, ATP11B, CENPM, ATF4, H1-4, ANLN, MNAT1, WDR76, RPL10A, CST7, RRP12, CCDC18, CNOT1, ADGRG3, CAB39, RRM2, PYCARD, RPL38, TMEM156, CD69, CAMKK2, VTA1, DOP1B, OSBPL5, RPS20, AAK1, HIPK1, PARVG, IKZF2, FOS, PDE4D, GMNN, INSIG1, TECR, LBR, RNF24, MDH2, GSR, TMED3, CLU, FTL, SNRPD1, FANCA, ABHD5, POLE3, SRSF2, TXN, ATL2, RNASE2, GNAQ, DDX21, TLE4, HMGB2, ENOSF1, RPLP1, RTN3, ALYREF, RREB1, VRK1, MT-ND4, UIMC1, C4orf46, TESC, MCU, ZDHHC19, GRK3, HSPA5, SLC43A3, MTF1, PTPN22, FUT4, NUFIP2, SLC27A5, DEPDC1B, CD24, ARPC1B, ERO1A, ROMO1, WWOX, CHPT1, DGKG, CITED2, SLC39A3, LAIR1, LIG1, RPS18, AARS1, SLC39A11, NHP2, GALNT3, RDH10, GGCT, MCTP2, UQCRC1, ADGRE5, PPP6R1, IRS2, TACC3, P4HB, DYRK1A, TMEM107, SERPINB10, RPS12, PRKDC, PTMA, MIF, MIS18BP1, NET1, RPN2, RACGAP1, DGKZ, FADS1, SDF2L1, RBM26, OAZ1, DEK, RPL31, SNRPE, GHITM, DNMT1, CCDC200, HNRNPA2B1, LIN54, FAR1, MYO1F, STMN1, MTO1, RPN1, TOP2A, COX8A, RAD51, SLCO3A1, CDCA5, SPIDR, LIN7A, RPL8, ARMC8, TMEM123, BRCA2, AGTPBP1, EFTUD2, GBE1, MBD4, LRG1, KCNAB2, MT-ND4L, DAZAP2, MGLL, PTDSS1, SGO2, DIAPH2, MNDA, POLE, CLTCL1, GPAA1, RPS28, CBFA2T3, MDFIC, KCNQ5, BRI3BP, N4BP2L1, PGD, CD84, NCAPG2, SLC27A2, LNPEP, DENND3, MACROH2A1, RPS13, CHEK1, BRIP1, RNASET2, STK4, COX5A, RNF138, FAF1, GAPDH, ADPGK, USP48, LYZ, CKS1B, RANBP1, CLMB, HNRNPC, IRAG2, RFWD3, SMC1A, COX7B, CCDC88B, FDFT1, DHX15, ELMO1, CSK, ERLIN1, SCGB3A1, MZT2B, NUCB2, LRPPRC, RPL36A, PLAGL2, PTPN6, UGGT1, RPS11, CELF1, DIAPH1, HELLS, EDEM1, DNAJC3, NUP93, SLC35F3, H1-5, PIM1, TUBA1C, MAD2L1, MLC1, RPL27A, TOMM7, RAB11FIP2, TRA2B, CDK15, RPL13, ST3GAL4, MT-ND5, RPSA, SPNS3, GALNT7, HSP90AA1, GCNT1, STING1, PGM1, COCH, RSRC1, PGK1, GPR160, MCM6, MZT2A, BARD1, GUSB, RCSD1, DNAJC5, HAT1, NUP50, ZNF438, TPD52, XBP1, ANXA3, ACTR2, STK26, BAZ1A, AURKB, USP1, MCTP1, FAR2
Column: 41592_2024_2172_MOESM3_ESM.xlsx-GMP-genes

Genes (1014): POLA1, RILPL2, KIF21B, YES1, VAV1, PCMT1, IGF2BP3, TRPM6, ALDH3B1, WDR33, RAB8B, KCNAB2, STRBP, LCP1, LST1, EXO1, NSD3, PNP, CSTA, CCNL1, TACC3, CEP350, TPM3, XRCC4, FOSL1, BACE2, RHBDD2, COX17, FAM107B, SCMH1, RHOH, CHST12, SLC35F3, GRAMD1B, STARD4, WDR7, SEC16A, CORO2A, TAPT1, TMEM154, TUBGCP3, LDLR, KANSL1, TBL1X, ADGRE1, TFDP1, TOP2B, KLHL2, CDC14B, TIMP2, CAPZA1, ATP2C1, NFE2L2, H1-4, PLD1, PHIP, GTPBP1, G6PD, ATAD5, MMS22L, ITGAM, NAMPT, MBNL1, INSIG1, ARMC8, CNST, SNRK, RFWD3, ORC1, RBL1, VTI1A, ARID1A, BIRC3, PHTF1, CHSY1, OLR1, FERMT3, SAT1, HMGA1, PNPLA6, FBXW7, ZFAND3, FBP1, CENPE, CS, RP2, TRAPPC10, JARID2, POLE, STIL, RREB1, HMGB2, KDM1B, ADGRE3, HAT1, MICU1, SLCO3A1, LAPTM5, LTC4S, GRK3, GCNT1, SRBD1, LIN7A, FBXO34, CUX1, ICAM3, ACACA, CD58, RABGAP1L, ORAI2, TRAPPC9, EVI5, MELK, BRCA1, SEC24A, EHD1, XKR6, TRA2B, PLXNC1, LIN52, VPS8, PDIA3, STAU2, DOCK11, INPP4A, ITM2A, IGF1R, RAB3D, UHRF2, SLCO4C1, ZNF609, TOR1AIP1, AXIN1, DENND4A, TMED8, TASL, IL1RAP, SH3KBP1, ENO1, VAMP8, JPH1, CHST11, UBAP1, PSME4, AMPD3, ARHGAP15, USP20, RAD18, PLEKHA2, HMGCS1, WDR76, ATXN7, KIF14, CSF2RA, NUCB2, NFKBID, EPX, EPG5, TMEM156, HELB, STAG1, FGD3, BACH1, RTTN, GALNT10, SDF2L1, FGD4, CEP55, CDC42SE2, COP1, ENOX2, HSPA5, FANCD2, MGAT5, ALOX5, NCF2, BCL2L13, NCAPD2, HIPK1, ACTR2, SPN, SLC10A7, EMB, ENOSF1, RPGR, GNPTAB, SYNE1, FASN, ATAD2, SORT1, AFAP1, RNF168, ALCAM, ELF1, AOC1, STK4, FANCA, SVIP, EREG, CLEC12A, INSR, SPIDR, ANKRD13A, NRDE2, MAPK14, GIT2, CYBB, MT-CO1, KAT2B, MAP3K8, MPP1, UBASH3B, FYB1, TMEM161B, VSIR, CEP152, SLC36A4, GCA, DAPK2, PXK, BLTP3B, SHCBP1, PTPRC, ZDHHC19, DGKG, HCK, CAMK1D, ZNF407, RC3H1, KCNK5, HK2, PHTF2, MYO9B, PTH2R, IQCB1, ABCB10, ITGA4, ENTPD5, TET2, IRF2BP2, IKZF2, GPAA1, CANX, RPS6KA2, ZC3H3, SDCBP, MCTP2, PDE7A, TMEM123, TXK, SUCNR1, PDSS2, CLC, LCOR, CENPI, TNPO3, MT-ND3, ASRGL1, CD84, TOP2A, LIN54, UIMC1, DAB1, DTL, MSRA, UBR4, GPCPD1, PIK3CD, ASPM, SLFN13, TPP2, CYLD, KLF6, SNTB1, PAN3, CCDC200, MIA2, GATAD2B, EXOC6, CAPZB, HNRNPC, ACTN1, MTM1, SUCO, PRKCB, TOX, SP4, UGP2, ACSS1, ACAP1, TEX14, LRRFIP1, GSE1, TNFAIP8, S100P, PSEN1, JMJD1C, NUP50, GNAQ, STT3B, ATG7, PPA2, ZDHHC2, CYBA, STAC, OSBPL3, KDM4C, LPCAT2, PRKCZ, RRP12, PLCL2, ARHGAP30, DENND1B, RCOR1, P2RX1, RNASE3, LAX1, MFSD1, SLC39A8, PLCG2, PIK3CB, PLA2G4A, ABTB2, ANKRD33B, BCL2A1, KIF24, PICALM, EIF4E, OSBPL1A, DIAPH2, CNOT1, ANKRD28, DENND3, SLC28A3, SPAG9, RAP1GAP2, CD300LF, BARD1, INPP5A, MT-ND4, IPO11, TLE4, ROGDI, GK, MAP3K5, CEBPE, PDZD8, PSTPIP2, TAOK3, KCNQ5, TPD52, GSN, KIF4A, ERP27, MT-ND2, SMURF1, ITPR2, RRM2, PTPN7, AGTPBP1, GFI1, TM7SF3, EPB41, AFTPH, SERPINB1, ANLN, MSI2, PI4K2B, AREL1, GALC, FAM13B, GSTCD, PIK3AP1, RNF138, LARP4B, NCOA4, SLC39A3, DGKD, STX11, NFKBIZ, MXD1, RIN3, GPR160, ACOT11, SREBF2, STAP1, N4BP2, CCDC18, MAP2K3, ADAM17, CAMKMT, GPR132, CYFIP2, PCLAF, STK10, BAZ1A, CNR2, FAM117A, ARL6IP6, IPMK, PTPN1, PKP2, TFDP2, CCDC126, MKI67, LYN, XPO6, EXOC4, RPN2, PTPN22, MAPK1, CLTCL1, ALAS1, FBN1, SND1, SMCHD1, REXO5, MYBL2, DNAJC5, MSL2, MBOAT1, LIMK2, KCNE1, L2HGDH, LMNB1, EPS15L1, KMT2E, SIRPA, ATP6V0A2, SHOC2, SLC39A11, CENPK, DIAPH3, SPNS3, RGS18, ABHD5, CLU, BCL2L11, ADGRG3, MYO1G, RUNX1, KNL1, GSK3B, ZNF804A, LRRFIP2, C3AR1, ABCC4, KIF3B, NUP210, SYNJ1, R3HDM2, ARHGDIB, P4HB, APBB1IP, BRI3BP, KDM6A, CELF2, ARB2A, IKZF1, SLC75A1, SERPINB2, LYST, TXNDC11, MYCBP2, PLAUR, AP5B1, KCNH2, PTPRJ, ARID2, EEPD1, DOP1B, ADK, SAE1, BRCA2, PCNA, C1orf162, PPP1R12A, PLPP1, WIPF1, ABHD2, TRERF1, MANBA, RFX2, TNFAIP3, MT-CO2, PARPBP, SKAP2, E2F3, ECT2, HS3ST5, ATXN1, GBE1, ZBTB44, FAR1, HYCC2, STK38L, AP1S2, EBP, PAPSS1, DDX39A, CCT6B, MCTP1, FRY, RNF34, TTF2, HSD17B12, VTA1, PYGL, CCDC88B, CD55, DENND5A, FOSB, TGFA, ZNF207, CHD7, CA8, CRACR2A, ITPRIP, ERO1A, SIK3, BPI, PLAAT5, INO80D, HTT, LCP2, PIK3CG, GPR174, PLEK, NFATC3, STAG2, PPP2R2D, TMEM164, FLI1, SGPP1, NCF1, ARAP2, ARHGAP4, TMPO, TGFBR2, UGGT1, LGALS12, DYRK1A, COG7, SUSD6, BLM, CHAF1A, DGAT1, POLR3B, KIF15, CNOT6, NRF1, MT-ND1, HMGN2, MTMR3, DMXL2, XYLT1, MNAT1, UBAP2, TBL1XR1, NEDD9, RSBN1L, STIM1, KBTBD11, MGAT4A, MLC1, AFF1, ACSM3, PRKCA, PDS5A, ANXA11, PIP4K2A, POU2F1, EYA3, EDEM1, SLC43A3, NT5C2, ZDHHC13, ERLIN1, TMEM131, CTSC, AZIN1, MCL1, NCAPH, MTMR6, PIP5K1B, PTBP3, RDH10, FCHSD2, POLQ, CHPT1, MYH9, PRSS57, NEIL3, EEF2K, ALS2, SPTLC2, BRIP1, STK17B, ACSM1, ATP2A3, SWAP70, RAB11FIP2, SLC44A1, HK3, VSTM1, WDR62, CAT, TENT5C, CNKSR2, ASH1L, MRTFA, RTN3, FAF1, SLC25A40, MYO1F, INPP5B, SLC71A2, IL18R1, ARHGEF6, ACAP2, MAPKAPK3, TALDO1, MBP, CD52, CCPG1, SIAH2, CEP128, CLSPN, H3C2, HSH2D, LBR, ARK2N, AAK1, ASAP1, CYRIB, GNB1, SEMA4D, NFKB1, ATP13A3, SLC51A, CMIP, B4GALT5, PLAC8, G3BP1, ADGRE5, FAR2, DAZAP2, BANK1, PPP4R3B, NCOR1, CDKN2A, ELOVL5, NCAPG2, PCBD2, STXBP2, DNA2, CENPP, GEN1, CD47, TLK1, PPP6R3, LCLAT1, NSD2, ENTPD1, IRS2, SMARCA2, ETF1, CELF1, CDK5RAP2, NPTN, ABI1, TPX2, IL3RA, PIK3R5, ARL8B, KIAA1958, KIF11, TRAF3, LYRM1, KSR1, ATL2, ZEB2, CYB5R4, ZFAND6, LRRK1, NDUFV2, ITGB2, ESYT1, PRTN3, RAC2, CCDC170, NBN, RALGPS1, VPS53, RAB27A, MED13L, NIBAN1, TOPBP1, ESYT2, MTF1, PRG2, DHX15, PROK2, ST3GAL4, GMDS, VAV3, ARHGAP10, CXCL8, DHRS9, ACTR3, PARVG, TANGO6, ANXA1, NADK, KNTC1, RAB11FIP1, GRB2, RBM26, ARFGEF1, RNF10, SPI1, LRIG1, ARG1, GAS2, CENPF, AFG2A, TPTEP2-CSNK1E, CAB39, IQGAP2, MT-ATP6, VPS13B, SFMBT1, ALOX15, ELOVL6, LMBR1, LIG3, PPP1R1B, ARL15, MT-ATP8, DEF6, PARP8, QTGAL, PHKA2, GPD2, MSRB1, TTC7B, DEPDC1B, NIN, SYK, TFRC, FBXL5, PTK2B, PGD, B4GALT1, GAB3, TRIB1, ELF2, ELMO1, TBK1, ANTXR2, SLC37A1, ATP11B, VRK1, CEP192, SERPINB10, PTP4A2, ARHGAP26, KIF18A, RTN4, LRMDA, MSN, TAGAP, NCKAP1L, STAMBPL1, HDAC4, PRIM2, P2RY8, STAM, SLC9A8, DUSP10, DNM2, EEFSEC, CEP85L, PIAS1, DHRS7B, CLINT1, DCAF1, CCDC91, AGPAT3, GNA15, ZCCHC17, ELL2, PDE3B, ASXL2, COTL1, AZU1, RACGAP1, RPN1, JAZF1, TEC, THSD7A, NUP153, IRAG2, DNAJC3, SFT2D1, TRANK1, LAIR1, GATA1, TENT5A, MT-CO3, PAXBP1, CDK15, GRK2, ADD3, ZNRF2, SLC16A3, NSUN5, USP34, CPD, ARID3B, ACSL4, TKT, DOCK5, SVIL, PTAFR, FGR, P2RY14, RCSD1, BSDC1, RAF1, CHP1, IL17RA, PKD2, TYW1B, ETV6, ADGRL3, USP15, ARSB, IKZF3, GALM, LNPEP, ADIPOR2, FNDC3B, SGMS1, FLVCR1, FRYL, AIG1, RASA2, OLIG1, GYG1, ENTPD7, USP32, ZNRF1, ADPGK, CFLAR, WDHD1, SMC4, ANKRD44, RPS6KA1, KMT2C, MIS18BP1, DIAPH1, SRPK1, NUP98, RNASE2, H2AZ2, STK26, CYTH1, ARHGEF18, AVP, TRIM14, TENT2, MBOAT7, NCOA2, ZNF438, SRGN, SUZ12, RFLNB, ASF1B, QSOX1, PLS1, RUNX2, WWP2, SLC25A37, ANKRD27, SLC12A6, MROH1, RALGAPA2, ADGRG5, PILRB, EAF2, CGAS, CFAP119, ADAM8, RBPJ, ABCC1, TRAF3IP3, VPS13A, ZDHHC3, CMTM7, SLC7A11, ACTN4, TMEM170B, MDFIC, PIGB, PRG3, STXBP5, GBF1, SLC8B1, NSMCE2, MAPK6, TEX2, LRP8, ATP8B4, GALNT3, ATP2B1, PLSCR1, MT-ND5, RRM1, LPIN2, CTNNBL1, RNGTT, ZNF367, SPOPL, NUP93, S100A8, CD69, GRB10, ST3GAL2, RANBP9, RASSF2, EZR, ACSL1, AGPS, HVCN1, PIM1, RELL1, CIT, NET1, MCU, GABPB1, PPP3CA, GFOD1, DOCK8, HNRNPLL, TNRC18, CORO1A, BMPR1A, CD24, PCNX1, UNC13D, NCAPG, OPA1, SLMAP, BRAF, CNTRL, FBXO42, BIN3, MT-ND4L, LPGAT1, GALNT7, DCAF6, TBC1D5, CIP2A, PYROXD2, IL5RA, MYB, RNF24, SAMSN1, CST7, PGM2, MT-CYB, SLC66A2, NGLY1, NDFIP2, DACH1, GSR, ANKRD12, SSH2, PARP4, RSRC1, GDA, EIF2AK3, DOCK2, ACTB, FOXN2, GPI, ATAD2B, CDC14A, EZH2, RAB44, DENND1A, ARFGEF2, TMEM131L, HRH4, RAP1B, PKM, FANCI, PDE4D, PTPRE, CDKAL1, NR6A1, P2RY2, PIK3R6, IRAK3, FRRS1, MGLL, SUSD1, HIF1A, TSC22D2, WSB1, MIER1, TNIK, ANPEP
Column: 41592_2024_2172_MOESM3_ESM.xlsx-neutr_prog-genes

Paper: PMC11093744 (part 2 of 7)
